Source: Rummagene, which extracts columns of genes from supplementary tables. Genes are given as human symbols even where the study used another organism, and not in the table's order.

Genes (7): ERBB2, VEGFA, CTLA4, CD274, TNFRSF8, EGFR, CD38
Column: fimmu-15-1446937.nxml-Table_2-Target

Paper: PMC11384988
